Source: Rummagene, which extracts columns of genes from supplementary tables. Genes are given as human symbols even where the study used another organism, and not in the table's order.

Genes (20): ARID4A, CHD3, CIC, CTTN, ERCC2, HCFC1, MACF1, MYH11, NTN4, PPP2R5C, PRKAR1A, PTCH1, RAD23B, ROBO2, RPGR, RTN4, SFPQ, STK4, TENT5C, TRIP10
Column: Table_1.xlsx-Table_S6-Unnamed_1
Caption: Click here for additional data file

Genes (14): ARFGEF1, ARID1A, ATR, CRTC3, EPC1, ERBIN, INPP4A, INPPL1, KALRN, MCM8, MET, SCAI, TSC1, VIM
Column: Table_1.xlsx-Table_S7-Unnamed_1
Caption: Click here for additional data file

Paper: PMC8343186
